Gene lists read by software from the paper's tables and supplementary files (Rummagene). Names were converted to human gene symbols, whatever the organism studied; row order is not kept.

Genes (11): SNCA, PINK1, SYNJ1, DNAJC6, PARK7, FBXO7, VPS35, ATP13A2, VPS13C, LRRK2, DCTN1
Column: NIHMS1796175-supplement-Supplementary_Material.docx-3-Gene
Caption: DCTN1 mutation carriers was performed using the PubMed database (http://www.pubmed.gov) applying gene-specific search terms (**Table S1**)

Genes (6): ATP13A2, DNAJC6, DCTN1, SYNJ1, VPS13C, FBXO7
Column: NIHMS1796175-supplement-Supplementary_Material.docx-4-Gene
Caption: DCTN1 mutation carriers was performed using the PubMed database (http://www.pubmed.gov) applying gene-specific search terms (**Table S1**)

Paper: PMC9070562
